Paper: PMC10909282
Source: Rummagene, which extracts columns of genes from supplementary tables. Genes are given as human symbols even where the study used another organism, and not in the table's order.

Column: 12912_2024_Article_1802.nxml-Table_4-Variable
Genes (5): MBNL1, RENBP, PC, CFP, CTSC
